Paper: PMC12037468
Source: Rummagene, which extracts columns of genes from supplementary tables. Genes are given as human symbols even where the study used another organism, and not in the table's order.

Column: 18_2025_5695_MOESM9_ESM.docx-0-Gene
Genes (26): ACO1 NDUFS3 SLC40A1 MAP1LC3B FTH1 SDHB ACO2 SOD2 IREB2 CTSL SOD1 FBXL5 GPX4 FTL CPT2 GCLC NQO1 CS HERC2 HAMP BNIP3 FECH HMOX1 NCOA4 FXN TFRC
